Source: Rummagene, which extracts columns of genes from supplementary tables. Genes are given as human symbols even where the study used another organism, and not in the table's order.

Genes (8): ITGA5, ITGA6, ITGAE, ITGAV, ITGB1, ITGB2, ITGB3, ITGB4
Column: 12964_2024_Article_1471.nxml-Table_1-Cluster_of_differentiation

Paper: PMC10799373
